Source: Rummagene, which extracts columns of genes from supplementary tables. Genes are given as human symbols even where the study used another organism, and not in the table's order.

Genes (21): KAT2A, BPTF, BRPF1, BRD1, ATAD2, PHIP, CREBBP, BRD4, BAZ1A, BRWD3, BRPF3, BRWD1, BRD2, CECR2, BAZ1B, ATAD2B, BRD8, BRD3, BRDT, EP300, KAT2B
Column: 1600760.nxml--Protein
Caption: observed enriched binding to most high-affinity in vitro targets of BSP (Fig. 2D and **Table 3**)  Relative abundance of BRD-containing proteins in HEK293 cells (data taken from Proteomics DB; https://www.proteomicsdb.org/).Pull-down of human BRD-containing proteins with biotinylated BSP (BSP-a and BSP-b), followed by competitive elution with BSP and MS, resulted in enrichment of BSP-targeted BRDsBSP-aBRD7BRD9SP140LSP140SP100SP110TIF1aTRIM33TRIM66BAZ2ABAZ2BMLLTRIM28ZMYND8TAF1TAF1LZMYND11ASH1LPB1SMARCA2SMARCA4

Genes (20): SMARCA2, SMARCA4, ASH1L, SP140, SP140L, SP100, BRD7, BAZ2A, TRIM28, TAF1, SP110, TAF1L, ZMYND11, PBRM1, TRIM33, BAZ2B, BRD9, TRIM66, ZMYND8, KMT2A
Column: 1600760.nxml--Unnamed_4

Paper: PMC5061470
